Paper: PMC6332640
Source: Rummagene, which extracts columns of genes from supplementary tables. Genes are given as human symbols even where the study used another organism, and not in the table's order.

Column: 13046_2018_1011_MOESM1_ESM.docx-2-Protein_name
Caption: The Slug luciferase reporter plasmid (pGL4.**1**)  Table S1. Association between SMYD3, ANKHD1 expression and patient's clinicopathologic features in HCCs. Table S2. Univerate and multivariate analysis of factors associated with survival and recurrence of 243 HCCs. Table S3. Mass spectrometry analysis of the proteins interacted with H3K4me3 when SMYD3 was overexpressed. Table S4. Association between SMYD3 and Slug expression in HCC, MVI and mPVTT. Table S5. Association between SMYD3 and ANKHD1 expression in 243 HCCs. Table S6. Association between the expression of ANKHD1 and Slug in SMYD3 positive/ negative HCC. Table S7. siRNA/shRNA sequences used in the study. Table S8. Primer sequences used in the study. (DOCX 43 kb)
Genes (13): ANKHD1 CDKL4 FCF1 INO80 MRE11 NCOA5 NLRC4 OTX2 POLB RNF168 RRM1 TRIP13 YTHDC1
